Paper: PMC12344639
Source: Rummagene, which extracts columns of genes from supplementary tables. Genes are given as human symbols even where the study used another organism, and not in the table's order.

Column: ADHM-13-0.nxml-Table_1-Gene
Genes (5): GAPDH, BGLAP, SPP1, RUNX2, TNFRSF11B
